Paper: PMC5453667
Gene lists read by software from the paper's tables and supplementary files (Rummagene). Names were converted to human gene symbols, whatever the organism studied; row order is not kept.

Column: v1.xml-Table_1-Gene
Genes (9): GAPDH, IL10, IL17A, IL2, IL4, IL5, IL6, KLK1, TNF
